Source: Rummagene, which extracts columns of genes from supplementary tables. Genes are given as human symbols even where the study used another organism, and not in the table's order.

Genes (12): ATP8A1 CXCL12 FABP7 FRMD4A GRK5 IFI6 IFIT5 KLF4 NSG1 OASL SERPINB2 STK35
Column: 4071.nxml--Genes
Caption: expression level was calculated using the 2-ΔΔCTmethod.All the primers for qRT-PCR are exhibited in **Table 1**  Information of the primers used for quantitative real-time PCR validationIFIT5IFI6SERPINB2NSG1GRK5CXCL12FABP7KLF4ATP8A1STK35FRMD4AOASLβ-actin

Paper: PMC7642930
